Gene lists read by software from the paper's tables and supplementary files (Rummagene). Names were converted to human gene symbols, whatever the organism studied; row order is not kept.

Genes (8): CCL2, CD36, GAPDH, HSPD1, ICAM1, IL10, IL6, NOS3
Column: 41598_2020_Article_79927.nxml--Gene_name
Caption: was isolated using Trizol reagent (Invitrogen, Thermo Fisher Scientific, USA) according to manufacturer’s protocol. **1**  Primer sequences for quantitative PCRHumanHSP60eNOSVCAM-1ICAM-1MCP-1GAPDHSR-B1SR-A1CD36iNOSIL-6ARG-1IL-10Mice

Paper: PMC7807046
